Source: Rummagene, which extracts columns of genes from supplementary tables. Genes are given as human symbols even where the study used another organism, and not in the table's order.

Genes (7): CCR7, CD163, CD40, CD86, CSF1R, IRF4, KIT
Column: pone.0223590.s002.docx-0-Gene
Caption: fold-change data. Primers specific for CD86, CD40, IFR4, CCR7, FcεR1α, CSF1R, CD163, and CD117 (**S1 Table**)  Primers used in quantitative RT-PCR.(DOCX)  Click here for additional data file

Paper: PMC6830806
